Paper: PMC8134427
Gene lists read by software from the paper's tables and supplementary files (Rummagene). Names were converted to human gene symbols, whatever the organism studied; row order is not kept.

Column: 41419_2021_3802_MOESM2_ESM.docx-0-Gene
Caption: Supplementary Table 2
Genes (6): CYP1B1, AHR, COL1A1, ACTB, NF1, MMP1
